Paper: PMC8249247
Gene lists read by software from the paper's tables and supplementary files (Rummagene). Names were converted to human gene symbols, whatever the organism studied; row order is not kept.

Column: 10528_2021_Article_10039.nxml--Gene
Caption: 6 genes in ACC group were obviously higher than those in ACA group, including ZNRF**3**  Mutation rates and types of target genes in ACC and normal tissuesACC(n = 37)MEN1ZNRF3ARMC5TP53CTNNB1APCRB1PRKAR1ARPL22Total
Genes (9): PRKAR1A MEN1 ARMC5 CTNNB1 ZNRF3 RPL22 RB1 APC TP53
